Paper: PMC10624317
Gene lists read by software from the paper's tables and supplementary files (Rummagene). Names were converted to human gene symbols, whatever the organism studied; row order is not kept.

Column: pone.0294035.s005.xlsx-Trans_interactions-Unnamed_3
Caption: LncTar (ndG≤-0.10), which resulted in 359 interactions with a potential of ligation between lncRNA-mRNA (**S5 Table**)  LncRNA-mRNA trans interactions with a potential of ligation.(XLSX)  Click here for additional data file
Genes (177): DGLUCY SASH3 CD2AP CD164 EXOC6 FAM241A PNPT1 LYRM1 CASP4 SCAI OASL DYRK2 NCOA2 RNF213 PML APOL1 LYSMD2 PARP14 GNG5 DDX60L TTC21A MAP2K6 PARP11 DOCK8 TRIM56 ZNF267 IFIT5 DAPP1 ZNF684 MYL12A FIG4 PLSCR2 EPSTI1 N4BP1 TLE4 KIAA0319L OAS3 MX1 UBE3D NPM1 ATG3 IRF2 SPATA13 GLRX TNFSF13B DHX58 PABIR3 UBE2L6 LY96 DENND5A PARP9 KDM6A CMPK2 IFIH1 ATM NCOA7 BAZ1A MXD1 PHACTR2 KIAA1958 HINT3 DDX60 IFI44 RBCK1 TANK XRN1 FAS ACOT9 STOML1 ZC3HAV1 SAMHD1 CD274 ELF1 SESTD1 CNKSR2 RCAN3 ISG20 HERC6 NT5C3A BLZF1 ITPRID2 PHF11 IFI16 ITGA6 SBF2 CMC2 CDK17 RP2 SDCBP USP25 BRCA2 ANKFY1 TRAFD1 BLTP1 SLC3A2 ZNF200 DTX3L SLC4A7 VMP1 ZBP1 PANK2 HESX1 LEF1 GALNT3 ZNF540 FAM8A1 JAK2 TNFSF10 RAB33B LMO2 PGAP1 TAP1 HNRNPLL LGALS8 SPATS2L SAMD9L MLKL TRIM5 MIA3 RAP2C TOR1B DNAJC13 ARK2N STX16 SERPING1 PIK3AP1 TMEM62 SSB MX2 CIRSR IFIT3 KPNB1 NAMPT SMCHD1 SP100 AFF1 CHMP5 PLSCR1 STX3 XAF1 FMR1 SH3GLB1 MT2A H3-3B RNF13 HERC5 TBK1 TIFA PARP12 ZCCHC2 TMEM123 MIER1 TENT5A DISC1 RALB AZI2 PLAG1 RSAD2 RAB1A NUB1 GNB4 GBP4 EIF2AK2 RHOT1 NMI ARLN PRKAG2 TASL ACSL4 CTSZ CPEB3 FOXO1 ADCY7 SRGAP2C CAMK4 MCL1 C1GALT1

Column: pone.0294035.s004.xlsx-Cis_interactions-Unnamed_3
Caption: the FEELnc algorithm, which resulted in 9 lncRNAs-mRNAs interactions predicted to have cis activity (**S4 Table**)  LncRNA-mRNA cis interactions in a 100kbps up and downstream window.(XLSX)  Click here for additional data file
Genes (8): IRF2 TIFA SLFN12 LEF1 RAB33B SAT1 GK NOD2

Column: pone.0294035.s001.xlsx-codingtranscripts-Unnamed_1
Caption: positive for CHIKV between acute and convalescent stages, 1,975 transcripts were classified as mRNAs (**S1 Table**)  Differentially expressed coding transcripts in the contrast acute x convalescent.(XLSX)  Click here for additional data file
Genes (1944): SLC4A7 XPO6 NFE2L2 TEK STOML1 VPS18 MNMIP1 CREG1 CXCL10 ACP2 KDM2A C1orf87 CYBC1 GPRIN3 JUNB PLCXD3 CEBPD STAT1 RNF24 LCK RP2 RAB1A SDC2 ITPKC NTNG2 SNURF SLC13A1 FBXL5 EMILIN2 CDK17 AFDN BASP1 GABRR2 KLHL3 STX4 PLSCR4 PRKCD MSL3 STX16 VPS9D1 NECTIN2 PLA2G7 CEP78 RAPH1 S100A6 ARK2N PRDM5 STK3 CARD16 FBXO47 GCA ZNF438 H3C2 PADI2 HASPIN ALDH3B1 TMEM140 ST3GAL4 NEU1 ZSCAN23 OAS3 ATG7 XKRX OSM RBM3 RYR2 CD3D GPR27 CLIC1 LGALS3BP KDM6A MSL1 SLC16A10 C3orf38 RPS23 WNT10B PAIP2B CAMK1D TRIP6 TBC1D4 RBM43 H2BC4 ZNF200 RPS4X NELL2 WDFY1 GRAMD1C FAM184A CDA NFE2L1 CCR1 GSDMC COL19A1 ASAH2B LIPN MICA FPR1 SHISA5 FLRT3 RLN1 DDO TCTN1 GRIN3A SKI CD200R1L IL18 RPL7 IRF2 SAMHD1 IFI30 CSF2RB SCARB2 ACTN1 FBLN7 RAB5IF KCNQ5 ADGRG3 RAB8A XAF1 SPPL2A MYLK3 APOBEC3A PHACTR2 C17orf67 TCF7L2 H1-3 TMEM185B PELI1 CFAP298-TCP10L SERPINB1 PTGDR2 ASGR2 GBP1 ACKR4 PRKCE MSR1 PI3 CEACAM7 MSRB2 AIM2 EHBP1L1 PARM1 TRIM22 TMEM51 RPL18 GTPBP1 COA6 TENT5A NMT2 SELL EPHX2 P2RY6 LACC1 COL10A1 OR52K1 ACVRL1 HECW2 PLPP1 CHST15 EVI2B TSC22D3 COXFA4L3 ROCK2 PPP1R9A TFEC GNB4 GZMK FLCN RUMY2 AREG ZNF571 KDM6B IL17RD TRIP13 MAP7 PTK6 NRBF2 DHRS12 RHOG SMIM10L2A TP53I3 HGS C2 CCRL2 ITGA6 CNR2 HNRNPH3 LSP1 CDR2 ELF1 OR4D1 ALDH1A2 ZNF248 IFIT5 ECE1 TRAFD1 LY6E BLVRA HEY1 PRLR CASP4 EIF2AK2 LYVE1 PTK2B JAK3 ITPK1 EDAR NOG PFN2 CSNK1D SH3YL1 RAB7A SLA CHSY1 TG STMN3 SLC10A5 PLAG1 CD2AP SLITRK4 CNKSR2 SIGLEC15 PSAP SNX10 GK3 H3-5 SHISA2 TMEM144 IL10RB UBA7 RPS6 MAPK14 ARL5B CARD6 CD68 DUSP14 DBP MYL12A KLRB1 RBCK1 CD274 INPP5D RUFY4 SLC71A2 TMEM204 SLC1A3 TNFAIP2 RPL13 MCTP1 C1orf162 TRIM25 GALNT12 TRPM2 HRH2 RSAD2 TRIM38 SEPTIN1 EMP1 RTP4 TAPBP UBN1 MKNK1 ACVR2B TPH1 F11R RNASEL SNX20 BIN3 GRPR IL15RA C1GALT1 TNFRSF25 BLZF1 RPL23A CD164 SPART RPL27 CDK15 FAM117B SOFU1 DNAJC18 NT5C3A RAB33B DISC1 ZNF222 RPS13 ACSL6 RRBP1 SDC3 RPL7A MDK H2BC7 GBP3 CCDC194 MYB SACS ZNF233 RGS13 KLRG1 TDRD9 TOR1A TMT1B BICDL1 MRTFB SIGLEC11 ZNF540 CCN3 MCL1 POLR1E C14orf93 PDGFD CLEC2B FBL CLEC4E MAP9 RPS2 FCGR3B RTCB DNAJC13 TMEM184B HRK FAM151B SRGAP2 CACNA1A TMEM150B KCNH8 STOM MEDAG OR5AN1 SLC4A4 GOLGA6L10 CLEC1B ASCL2 STPG2 P2RY10 PFKFB3 MMP28 MEGF6 LRFN1 OSCAR EEF2 MT2A EPN2 DENND5B PROX2 RPS14 ADAT2 CACNA2D3 PIK3AP1 ACTA2 NOD2 SRGN SLC6A12 UTRN CD163 RGS19 NPC2 PLAAT5 ATP8B4 ID3 SCN1B RBM47 CLGN LATS2 SBNO2 GCSAML RASGRP1 EDEM2 ZNF483 PLEKHB1 CYBRD1 ARLN EYS FLT3 BCL7A ZNF354C TRIM69 NDC80 MERTK TMEM25 S100A12 H1-6 HLA-E GRAMD1B RRAGD LSMEM1 CNP SRGAP2C C8orf44-SGK3 TAF9B LPAR6 HIRA DRAP1 POLR2A TMEM229B RPS3A FCRL3 CELSR1 RPS29 KLRC4-KLRK1 CDKN1C TLR3 PARP4 RNF149 RPS27 MAB21L3 TXLNB EFCAB12 NRG1 AGTRAP LTB4R HSP90AA1 CDC42EP4 MYD88 CD300E EIF3E TTC9 MTERF2 SLC25A28 RIPK2 SIGLEC6 TBC1D8 ZNF502 PPP1R3B KLRC2 PLS3 PHF11 USP53 NKIRAS2 TNFRSF1B BST1 AKAP6 LILRA6 CYP7B1 RAB5C DOK3 PREX1 CCDC146 DHRS9 NUBPL MAP3K13 USPL1 DNAJB5 CKAP4 ABCG1 ITGA9 PNPLA1 SEPTIN4 SLC22A16 IL18RAP COL1A2 SYDE2 VSIG4 PLP2 ZNF709 RSPH9 IRF5 EDA2R ZNF90 CLCF1 IFI6 GLRX CCR6 RPS7 ZNF319 ITM2A BACE2 TTC21A SSBP2 FCGR1A RPS4Y2 FAM216A GPR174 BCL2A1 SERPINA1 SLC45A2 PKIA DCUN1D3 MYBPC3 HSPA1A CTSD DAPP1 FAM124B OR52K2 CNTNAP3 OPRL1 CD300A TIGD3 FZD6 ACSL4 TNF HMGB3 SMCO4 MARK2 MTF1 COBL HSPA6 RPS25 CPEB4 MARCO ALOX15B GPR183 SCARF1 QPCT SLC16A6 TMEM117 CAPG APOL2 PPCDC HCAR2 S100A8 N4BP1 H2BC12 UBE2J1 RPL17 ITPRID2 PABIR3 THNSL1 ARRDC3 PTRHD1 B3GNT5 VMP1 ERI1 REM2 RASGRP3 ZNF396 TRABD2A SLC25A30 DTNBP1 IRF7 MX2 IFT56 TLR5 TMEM97 COL12A1 KLF6 NPIPB2 RMI2 FAP OSBPL10 NSMAF APOBEC3B COBLL1 IGF2R SHOC1 TMEM79 HSD17B13 C2orf66 ARHGAP30 STAT3 PLA2G4A TMEM62 DEPDC1B SLC16A5 RPS21 FXN SVIL CLEC12B GHRL CTSZ CYP19A1 PGD TAP1 RPS4Y1 IL5RA CD63 APOBEC3H TYMP FCER1A ARMC7 ARHGAP26 RPL34 SP100 MIER1 TRIM6 CDCA7L TGM1 GLB1L DIP2B SORT1 GK GRAMD1A TNFSF13B IFIT3 ADAMTS2 RPS15A SOCS1 OLIG2 FMNL1 ST3GAL6 RPL35A STX11 ETV6 CD28 CFLAR HAVCR2 CR2 IFI44 GCNT4 ATF5 VEGFC ACTN4 HMOX1 ARL8B RACK1 ATF3 PEG10 ZCCHC2 PI4K2B LRP10 TCF7 H4C8 C3AR1 PROS1 ZFP36 HAUS4 SLC27A3 ITPRIPL2 CDKN2D SCAI ADM ATP6V0E1 HK3 UNC93B1 EPHB2 GIMAP2 ANKRD22 NAIP RIPK3 CDKN1A LILRB1 OXTR GPBP1 ART3 BCL6 NOP53 AMN1 SLC17A5 BRI3BP FLVCR2 PARP15 MAL GAREM1 CLEC5A GPR84 ARSB ZNF91 CMTR1 HBA2 ABCA1 TGFB1 HK2 ZC3H12A ZSWIM8 FNIP2 TMIGD3 ZBP1 THEM4 SPIC TIGIT VAMP5 CCL7 PAG1 PRMT2IP GPD2 TLR4 FANCA ETS1 RNASEK TIFA RAB20 EPB41L3 SEMA3D TMEM106A NADK PACSIN2 CDKL5 PARP3 EEIG1 CCND3 C1orf226 FAM174B SIPA1L2 GLMP PIGX FBXO39 CDCA7 BRI3 SP140 TNFRSF13C DENND3 SFXN1 VSIG1 SAT1 RPL22 ASPRV1 ETV7 RPL19 SIGLEC7 BIVM PGS1 ZC3HAV1L EOMES SSTR3 DHRS13 TSPAN3 ZBBX DNAJA1 BEND5 ACSS3 SLC44A3 GTPBP2 NSF CACNB4 RPL29 SAT2 APCDD1 DDX60L GPBAR1 FKBP15 DTX4 LYN ICA1L SSB PLAU NAGK EFHC2 ADAMTS5 FAS CSRNP1 FAR2 ADPRS C10orf105 JAKMIP1 JPH4 TASL STARD3 SNX22 PLEKHG1 PRRG1 NLRC4 AQP9 FCRL1 STARD8 KHDRBS2 INPP4B ADGRE5 TNFAIP3 TLR1 ESM1 PLEKHA1 MR1 ARAP1 IL7 TLR2 EXT1 LRRC72 MS4A6A RUBCNL CD177 THEMIS TESPA1 KCNJ2 PHTF1 ZNF157 UNC45B RCBTB2 C8orf88 KY IL17RA OLIG1 OR10A2 TMEM60 DUSP18 TPD52 PLEKHO2 RPL26 AZI2 SH2D3C STAT2 ORM1 ERLIN1 CD1C GADD45B CEACAM3 LGALS8 S100A9 UGCG IRF2BPL FAM20A ERICH3 CCNB2 KIAA1958 DDIT3 METAP1D ACP6 MOB3C HOOK1 HNRNPLL SCUBE2 MYO1B PGGHG ZNG1B HP CFAP43 IL15 NRCAM AICDA MAFB TNFSF15 KLRC1 PRKACB ARL8A CLEC9A CAT IFITM2 RPS20 DZIP1L IL1RN OOSP1 NCOA2 PCDH9 RASGEF1B RENBP LILRB5 SLC26A8 EEF1B2 IKZF2 TECPR2 LGALS9 BRCA2 AXL DUSP5 NFAM1 BCL2L14 SPRED1 DYNLT1 ST8SIA1 CDHR3 REC8 TMEM234 IFI44L NASP H2AC13 DOCK4 IL1R2 ABTB2 HLA-F AFF3 SCG3 PXN H2AC6 PRUNE2 LOC102723475 PTPN6 IFI27 MGAT1 BTN3A1 ABLIM1 APOL4 RHOT1 SIGLEC5 H3-3B KLLN HS3ST3A1 HINT3 PTP4A3 SERTAD3 MAP2K6 RRAS2 MOV10 KLHL6 RICTOR PALM2AKAP2 TAP2 SYNPO2 GBP5 TMEM268 KLRC4 SRBD1 PLAC8 MPRIP COL3A1 CNN2 IGF2BP3 IFI35 TRAT1 NR3C2 SPTLC2 APBB1IP ABCB4 UBE2T SBF2 PIWIL4 MAFG UBE2L6 FFAR2 B3GALT2 MSRB1 TNFSF18 HORMAD1 EEF2K PRR13 CCDC17 MS4A1 MAD2L1 TTN PEBP1 IL31RA SNX25 ABCB1 GOLGA8B FMNL2 GCC1 CMPK2 RIN2 UNC5C RHBDF2 SLC43A3 HSPA1B BLTP1 KLHL13 MATCAP1 ANKS1A EIF3L FAM47E CCDC97 RPL4 C5orf63 KIF1B OSBPL5 SFT2D1 CDH23 HES1 P2RY14 ACKR3 DYSF ZNF667 H4C14 CCDC68 B4GALT5 OLFM1 DENND5A SIGLEC14 ELAVL4 KCNJ10 SASH3 SAMSN1 H4C3 STAT5A RPL23 ICOS CANT1 NCF4 ABCC5 CD200R1 ABHD16A CNDP2 RPS6KA2 BHLHE41 KLHL14 RARA OR4D9 IL18R1 GAB2 EIF3F ZNG1E CASP5 RPL3 FGFR2 S100A11 MAN1C1 HELZ2 LAT2 SRGAP2B NLRC3 VASP GBP2 TLE3 NBEAL2 CCDC141 C4orf33 ANKDD1A SEMA4A ANGPT1 NFKBIE SCIMP LONRF1 TTYH3 NMI CFAP58 PARP14 LAMP3 FGD3 SEMG1 PRMT5 FKBPL TRIM5 SYTL3 LMO2 MICAL1 EGR2 GBP4 ELOVL3 DNAJB4 RPSA NAP1L3 ANKFY1 LOXL3 ST14 APOBEC3F FNDC3B TSHZ2 H2BC21 FSIP2 SLC7A6 PTPRK FCGR2A FAM8A1 FZD3 COQ8B LRG1 RNASE2 RLN2 CHMP2B GALM VSIG10L PHC2 OR52I1 IFITM1 CHRNB1 FAM229B ADAM28 SLFN12 PML MAK RTN1 TNFSF10 LYSMD2 SDR42E1 ZNF287 PSMA4 ERMN SESTD1 PIK3IP1 PCSK5 FGD4 DDHD2 SLC22A1 LAMP1 IRF9 TIMM10 FGR RPL35 EPSTI1 SYN2 CALHM6 C19orf38 RPS8 ZNF84 TCN1 ELF4 C1RL MEF2A PPM1N GCH1 HCAR3 ZNF439 WDFY3 RUMY4 BICD1 TET1 MXD1 MAGED1 ACOT9 HLA-A PDCD1LG2 LY96 HEMK2 AMBRA1 DDB2 MLKL OSBPL6 MTMR6 SFXN2 GIMAP8 ZC3H12B CASP1 CNTNAP2 CD8A HLA-B HTATIP2 PID1 NPM1 GOLM1 DEDD2 CD24 ACOD1 IL1B GIMAP4 CEACAM1 TRPC4 FAT4 DYNLT5 STYXL1 RABGGTA DNTTIP1 FGF13 SAG TTC7B CXCL11 RAB31 CIRSR CLC ZNG1F SPINK2 HHLA2 TNFRSF17 CPEB3 GBP6 DHX58 CTSA ZC3HAV1 SERTAD1 LRRC4 FXYD6 FXYD2 CACNA1E RPS5 LRRN1 CD59 USB1 ALOX15 KPNB1 BACH1 SPI1 DOK1 SIDT2 ZSWIM6 HSH2D TC2N OTOF PSMB8 TXNIP CD40LG RPL36A OGFR RAB39A SLC7A7 CENPV NRN1 APLP2 CEP295NL CADM4 PSMB9 PAX3 MVP SPP1 PRR5 CNIH4 CMC2 CMKLR1 CD5 RASGRP4 MGAM2 IL2RG CXCR6 ZDBF2 MBOAT7 NT5DC1 LPIN2 KLHDC7B PLAUR CAPNS2 VWA3B HIP1R PBX4 BCAR3 CNGA4 PLSCR1 PARP10 DNAJC25-GNG10 RAB30 DRICH1 SLC38A1 SH2B2 TRAF5 CYSTM1 TRIM21 ABCD1 ZFYVE9 CLEC7A ZNF391 SLC12A3 AKAP13 MYEF2 SKAP1 SLC16A14 ANKRD34A SUSD4 PAPLN SEMA6A TMEM123 CD300C TOR1B SIGLEC10 ACSM3 LRAT CLEC4D PCLAF GPR42 MNDA LILRB2 LTBR TNFRSF1A RNF125 PRSS35 PLA2G4C HHEX PRKD2 RRM2 PLXDC1 NAPA SRGAP1 SLC2A3 ADAMTSL4 GLDN CUEDC1 CCDC149 ZNF215 ARHGEF11 COL9A2 ZNRF3 OR51E2 KBTBD11 STX3 TOX HLA-C ADTRP ZNF763 KLF5 CLDN23 NOD1 HRH4 ZNF286A TBC1D2 DRAM1 PLIN3 IRAK1BP1 RPS17 ZDHHC15 SLC22A15 NFIL3 LRRN3 DSC1 PIP4K2C LGSN PLCL1 MMP25 ZNF711 SSPN RORA CYSLTR1 OR52N5 SOCS3 RPS27A TACSTD2 CASD1 FOXO1 LILRB3 HERC5 FPR2 HEXD SUCNR1 DEPDC7 TPMT COCH CYP27A1 CD3G ABCB11 DLEU7 PCMTD2 CHIC1 DEFA1 FLOT1 CDH2 P2RX7 ZNF681 MGST1 TARM1 RAI2 H4C15 AK5 NUB1 ZNFX1 LEKR1 CCL2 FCGR2B C1QA CD302 RAD54B ITK CXCR2 STRBP ADCY4 CD300LF EGR1 KLHL32 TRIM14 L1TD1 RPL39 AP3B2 P2RY12 GLUL HOPX RPL10A KIAA0040 MIA3 FRMD3 KCTD14 SHFL ZNF684 LIPT2 TLE4 TMED1 DENND11 ATG3 TRANK1 GSTM3 ZNF831 PDE1B RDH5 CTSL PPP1R15A IL23A BEST1 FAM171A1 TYROBP C5orf47 PNPT1 NT5E CSF3R ZNF662 MEFV MYOM1 ADGRA3 FYB1 CAMK4 EEF1A1 LACTB RASGRF2 STAC3 AP5B1 PLBD1 CPE LOXHD1 GBP7 TPD52L2 TKTL1 WASHC2A GCSAM SQOR TSC22D4 KIF20A TRIM26 PHOSPHO1 COL8A2 LRIG1 USP18 MANSC1 UBQLNL KLHDC8B PPP1R3D ZNF117 CXCL17 GPR141 PRKAG2 PROK2 SLC24A1 TLR7 RBM11 ZNF789 NCOA7 SMPDL3B IL33R GRIPAP1 CLEC4F RASSF6 MICB TRPC1 PIGL GOLGA7B ASF1B SLC3A2 FHL1 CEBPB ENPP2 TOMM7 COPG1 H2BC18 RPGRIP1 B4GAT1 AFF1 APBB1 ZNF366 MX1 MT1F BCL11B RNF157 NOS1AP ALPK3 PSTPIP2 ANKRD45 UBE2S ADPRH KLRK1 TRIM56 HS1BP3 SQSTM1 GPR68 SIGLEC8 KBTBD12 APOBR MASTL EVI2A ISG20 ARL11 LDLRAD4 DRC8 TNFAIP6 AVPR1A PRRG4 KPTN SPATA32 ALPK1 TANK FCRL2 CEP162 JAK2 XPO1 SOX5 KCNE1 CXCL16 RAP2C MCEMP1 FLOT2 ZFP30 USF1 PTPDC1 SCN9A USP13 IFIT1 ACADSB ZWINT USP44 TAFA2 RNF19B SLAMF8 RNF135 HBA1 RPLP2 MARCKS TRMT1L CPA3 GPATCH11 BATF3 DEFB1 GTF2H2C CFB RNF13 CATSPERG SLC35G1 USP25 FOSL2 LILRA2 PPM1K ZNF229 DAAM2 NMUR1 DUSP1 USP19 FITM2 FGF9 MAD2L1BP MYLIP ACVR1C OAS1 SMCHD1 STAB1 BAZ1A PHACTR1 DDAH2 CASP10 MYO10 STAP1 GLCCI1 YY2 PLCB1 SECTM1 TMEM121B CXCL1 CGAS TUFT1 MRPL44 TRAF1 SCRG1 APOL6 PLA2G15 RAB40B TGFA PATL1 CYP7A1 CASS4 AMIGO1 TMEM220 FGD2 AP1M2 STS CABP5 OR2B6 SEC24D ADCY3 GLT1D1 NUMB DTX3L TLDC2 FCMR NBN DNAAF10 STBD1 C1orf54 SP110 SNTB1 TUT7 IDO2 CD1E NHSL1 S1PR1 KIR2DL4 C2orf15 VNN1 TRIM34 UBE2D1 PRKG2 H2AZ2 DMP1 COL4A3 HIF1A GPR19 NEK2 AKIRIN2 OAS2 CHMP5 MYOF GPM6A RPL5 NDFIP2 DPP4 VCPIP1 ELMO2 PKD2L1 C12orf42 OR52I2 DRC2 UBA1 EIF4B GYG1 BTNL8 ZCCHC18 SERPING1 ISG15 TMEM255A PRSS23 FMR1 IFI16 LAP3 PMAIP1 ASPHD2 CEP15 PILRA CST7 MAPK10 RELB XRN1 CYTH4 ADCY7 LMTK2 SHE POFUT3 POU5F1 SLC16A3 FAM169A IDO1 SPATA13 ST3GAL2 RUMY1 CFAP68 EDNRB C1QB TDRD7 OXNAD1 CIMAP1B SAMD4A DBF4B LYRM1 KCNE5 CA12 CALR OR52B4 SCO2 RD3L SHOX2 IER2 CXCR1 ZYX TNFRSF10C UBE2U CCDC71L SLC2A12 RFLNB RNF213 JDP2 FZD5 SIRPD KDM1B CAPN14 MYO7A MXD3 SLC9A8 ZNF496 SLC6A15 CCL8 COLGALT2 RIC3 MINAR1 ZNF10 DPH6 GALNT3 GOLGA8A BRCA1 ASAH2 FCGR3A RPS6KA5 C6orf47 RPL15 KIAA0319L DNAL1 UBXN2B ADK RNF114 DBN1 IFIH1 IL10 PDE2A HESX1 KCTD21 FSBP MPZ ITGAM LILRB4 BST2 RPLP0 SYNC OASL ANO5 GNG5 LRRC70 PLXNC1 AXIN2 PARP12 KCNE3 PLCB3 BACH2 LILRA5 DOCK8 ANKH CMTM8 TMEM252 IHO1 LHFPL2 GPX7 RELT KCNMA1 ZBED2 CREB3L2 RNF31 CD96 PIM3 GBA1 WBP2 LEF1 ZNF230 DEGS1 TNK2 RAB8B NUDT3 FCAR AP5Z1 TBKBP1 LNP1 SPATS2L CCDC30 SLC22A4 PPARG TMEM272 CPED1 ARHGAP29 NT5C2 PPIF RRAGC RALGAPA2 NOXRED1 H2BC5 CREM ATP8A2 GARIN1A KLF12 BANK1 EPPK1 EPAS1 EXOC6 CASZ1 ZNF804A LRRC75A HBB DUSP3 FCER1G ZNF30 ZNF658 GCNT2 RPL31 LITAF NAMPT CD200 H1-0 ATM CLEC1A ZFP37 CPEB2 TOP1 DNAAF1 BTN2A1 EIF4E3 RPL37A RIPK1 GORASP1 KLRC3 CD300LD FOS RCAN3 PLSCR2 ICAM1 CD8B NFE2 DGLUCY BAK1 SGK1 WARS1 UBAP1 NABP1 SMAD1 FBXO6 PTPRO SH2D1A KIT RPL10 NACC1 FAM111B CYSLTR2 RPL6 RIGI RNF175 ATP6V0E2 EFHD2 FIG4 TOP6BL UBE3D LMNB1 SH3GLB1 CCNA1 MICU3 TCN2 CNN3 JUP RUBCN TMEM260 LRRC25 IRAG1 MYO18A PATJ PLXNB2 DDX60 BNIP5 ZNF550 TOMM40L STMN1 RGL1 DRC1 LGALSL RILPL2 UBASH3A GPR157 ABCD2 OR52H1 EPHA1 GPRASP2 PCGF5 CBR1 RAB24 SPRY1 BEX2 SIGLEC1 NCF2 MGAM PATL2 TRIB1 UPP1 CRIM1 ZFYVE26 GNS CBLB CCR7 MILR1 GOLGA6L9 IRF1 TMEM231 MEP1B ANXA3 IRAK2 VAV1 NCF1 ACVR1B GPR150 UBXN10 RASGEF1A OCIAD2 TXNRD3 ACSL3 UBALD2 GPRASP1 TAS2R10 ZNF860 HLA-DOA PARP11 ERP44 ANXA5 SLC25A15 TMEM92 RPL13A NEXN ACSL1 NUCB1 SAP30 LYRM4 EIF4G3 IFITM3 PLEK KCND1 NIPSNAP3B PITPNC1 APOL1 ZNF267 ZNF208 NLRC5 DMAC1 SAMD9L SCPEP1 OOSP3 ERV3-1 MBLAC2 IFIT2 ADAP2 SPATA1 TRIM2 ADAR DPEP3 DLGAP4 HERC6 PABPC1 LONRF3 CLEC6A NBEA EPHA4 SLC5A9 MS4A4A INSYN2B CEP85L C5 PARP9 AGMAT PASK ZIK1 DYRK2 MAN2A2 SAMD9 MTHFD2 FAM241A BATF2 RNASE1 KCNJ15 LIMK2 RBMS2 ADCY10 SLC12A8 RAPGEF6 SLC60A1 RTL5 ACSM1 TOM1 CD53 FOXC1 ITPRIP PMP22 PANK2 FKBP5 ZNF429 G0S2 CES1 RPL32 LDHB BAMBI TFE3 VPS51 IRS1 CAMKK1 TPP1 OS9 CAV1 RALB CD14 TBK1 RPL9 GRN RPS3 RPS18 GSN ARL10 MET PGAP1 ETS2 ELOVL4 WSB1 SDCBP LARGE1

Column: pone.0294035.s008.xlsx-ISG_s-Interferon_Stimulated_Genes_according_to_the_Interferome_Database; pone.0294035.s008.xlsx-ISG_s-Unnamed_1
Caption: interactions, we identified 160 ISGs, 154 were classified as mRNAs and 6 as lncRNA (**S8 Table**)  Interferon stimulated genes according to the Interferome database.(XLSX)  Click here for additional data file
Genes (154): BRCA2 MYL12A SP100 TLE4 GNB4 SMCHD1 AZI2 SPATS2L CHMP5 BLZF1 ZBP1 ITPRID2 CPEB3 MLKL DTX3L ISG20 TNFSF13B TMEM123 STOML1 SESTD1 PRKAG2 MAP2K6 ZNF200 MT2A ZCCHC2 HNRNPLL ACOT9 XRN1 RAP2C PGAP1 PHACTR2 DGLUCY TRIM56 TRAFD1 LYSMD2 IFIT5 PHF11 DDX60L DENND5A RCAN3 CD164 GALNT3 TRIM5 NOD2 TENT5A AFF1 OASL MIA3 GLRX RP2 PANK2 LY96 RBCK1 SASH3 EIF2AK2 SAMHD1 PARP11 PARP14 PLSCR2 TBK1 STX3 N4BP1 FOXO1 JAK2 ELF1 EPSTI1 RALB CMPK2 DHX58 C1GALT1 IFI16 SSB HINT3 PARP12 PNPT1 GK OAS3 HERC5 HESX1 SLC4A7 NAMPT APOL1 SRGAP2C NT5C3A TOR1B ATG3 CIRSR USP25 BLTP1 TNFSF10 UBE2L6 ZNF267 DDX60 LMO2 ZC3HAV1 TMEM62 RNF213 SLFN12 TANK NUB1 DOCK8 KPNB1 SLC3A2 FAS MXD1 HERC6 MX1 CD274 TASL TAP1 DISC1 SAMD9L SERPING1 IFIT3 BAZ1A PABIR3 LGALS8 FIG4 ATM ZNF684 GBP4 DYRK2 IRF2 RAB1A ITGA6 TIFA PML UBE3D MX2 LYRM1 PIK3AP1 SPATA13 VMP1 PARP9 SAT1 ARLN NMI CDK17 ANKFY1 CD2AP CASP4 IFIH1 FAM241A TTC21A NPM1 ACSL4 RSAD2 IFI44 NCOA7 XAF1 PLSCR1 CMC2 DAPP1 MCL1

Column: pone.0294035.s003.xlsx-lncRNA-mRNA_correlation-Unnamed_1
Caption: From a correlation matrix containing 774 potential lncRNA-mRNA interactions (|r|≥0.95; FDR<0.01) (**S3 Table**)  LncRNA-mRNA correlation between all lncRNAs and mRNAs differentially expressed.(XLSX)  Click here for additional data file
Genes (280): PANK2 ERP44 HAUS4 MIA3 PIK3AP1 CPEB2 ELF1 ATM RP2 IFIT3 C1GALT1 GIMAP4 ZNF200 PHACTR2 CASP4 TRIM25 OAS1 ROCK2 STX11 SAMD9 CLEC2B PARP12 MAP2K6 SLFN12 MT2A CARD16 SAT1 SP140 TENT5A TASL RAB1A GBP1 DNAJC13 TRAFD1 OAS3 EIF4G3 FAM8A1 NRBF2 RSAD2 EXOC6 IRF2 ITGA6 DYNLT1 ZCCHC2 SLC4A7 KDM6A MLKL BLZF1 UBE3D RNF13 BRCA2 TBK1 FAS IFI16 SAMHD1 DDX60 RAB8B CMC2 GBP4 FGR HESX1 GPR141 MXD1 TAP1 BLTP1 IFI44L ARLN ZBP1 STK3 RIGI RALB ISG20 CEACAM1 VMP1 GSN NT5C2 ETV7 IFIT1 HERC5 LYSMD2 IFIH1 GPD2 CPEB3 GLRX TOR1B SERPING1 LGALS8 PATL1 IL1RN NADK DDX60L LMNB1 DTX3L NOD2 USPL1 SLC3A2 BAZ1A MX2 ZNF267 STX3 ANKFY1 KIAA0040 USP18 SP100 USP25 NT5C3A SRGAP2C SPPL2A TFEC JAK2 HINT3 PROK2 HNRNPLL SEC24D NAGK GBP3 NAMPT TOP1 NTNG2 STOM GALNT3 TNFAIP6 PNPT1 KLF6 EPSTI1 NFIL3 CTSZ TLE4 SMCHD1 PML IDO1 MNDA MCL1 NUB1 TANK PARP9 RIN2 TMEM62 EIF2AK2 RAB33B TXLNB SLC22A4 SESTD1 TRIM22 VCPIP1 DHX58 HOOK1 PLSCR1 HLA-F CD2AP NCOA7 ATG3 CYSTM1 RAP2C APOL2 NCOA2 CGAS RTP4 N4BP1 CD274 CNKSR2 KLF12 IFIT2 RHOT1 SLC22A15 PARP11 DOCK8 ITPRID2 ZNF540 SOCS1 SYTL3 LHFPL2 TMEM123 DISC1 SH3GLB1 DGLUCY FMR1 STAT2 FRMD3 PGAP1 AFF1 NEU1 TDRD7 RBCK1 ADCY7 ZNF496 GCH1 GK SCAI ZNF831 DAPP1 PABIR3 PLAG1 PARP14 NPM1 HERC6 APOL1 H2BC4 TRIM5 H3-3B ADAR SSB LYRM1 ZC3HAV1 TNFSF10 MX1 SPATS2L ARK2N SASH3 ACSL4 SAMD9L KIAA1958 SDCBP DOCK4 TTC21A AZI2 GNB4 CAMK4 TRIM38 CMPK2 ZNFX1 DYRK2 ITK OAS2 RICTOR ZNF684 MTMR6 CIRSR PRKAG2 CASP1 DENND5A FAM241A C5 RNF213 STOML1 UBE2L6 TRIM56 ACOT9 XAF1 NMI SBF2 PLSCR2 DDAH2 TRIM69 CDK17 IFI44 MIER1 OASL KIAA0319L PRKCE ACSL3 ALDH1A2 GIMAP2 KPNB1 FIG4 LMO2 LY96 GNG5 STX16 LEF1 MYL12A SPATA13 TNFSF13B XRN1 ITPRIP FOXO1 TRANK1 CD164 ZNF438 IFIT5 RCAN3 SP110 CMTR1 EVI2B CHMP5 PHF11 TIFA APOL6 GPBP1 ZFYVE26
